Paper: PMC8459994 (part 2 of 2)
Source: Rummagene, which extracts columns of genes from supplementary tables. Genes are given as human symbols even where the study used another organism, and not in the table's order.

Column: pone.0257343.s002.xlsx-Genes_in_each_module-Module_red
Caption: Genes in each module.(XLSX)  Click here for additional data file
Genes (76): PCYT1A PCID2 RBM5 NRIP1 TESK2 USP15 CDC123 NDUFA3 ERCC3 ACTR3 FAM86B1 HEATR6 PSMB3 SAMD9 TMED10 DEGS1 CALCOCO1 COMMD9 COX6A1 PSMC1 HAT1 SETSIP CRLF3 NUDT21 EIF4E2 DENND1C NME1 ABT1 ATP5MF MAK16 PACSIN2 RAD9A FBXO46 ZNHIT1 UFC1 TOP2B GTF3C1 ORC3 COG4 ACP1 RAP1B RPL18 S100A11 HNRNPF MTCH2 CD52 NDUFA7 SC5D KATNA1 ENTPD1 ZNF207 SPRING1 OXA1L MARF1 CANT1 DDX47 TSLIG3A SF3B1 MPC1 MADD ETF1 DPYD MRPS7 COMMD3 SRSF3 RPS24 GTF2I CCT7 SEC11A METAP2 KYAT3 EIF2B5 ITFG1 NAT1 GMFG NDUFS2

Column: pone.0257343.s002.xlsx-Genes_in_each_module-Module_yellow
Caption: Genes in each module.(XLSX)  Click here for additional data file
Genes (217): TMSB10 DYRK1A RBM8A PPP6R2 CD24 UXS1 TSPAN13 MYCBP2 TBK1 BMAL1 SUPT16H TPK1 CDK10 CEMIP2 CTSH XPO6 GOLGA8B PNPLA4 ARPC5L RRS1 CYB5R3 NPRL2 MBD3 SGSM2 PLEKHF2 PITPNB TRAM2 CSRP1 CSGALNACT1 GOLGA8N CAPZA2 LPXN CASP8 CRIP1 PDP1 SFT2D2 FAS ITPR1 KCNN4 SYK ITGAM MACF1 TBC1D22A PTPN12 CDK5RAP3 RASAL1 TALDO1 JADE1 CD1A LY96 NUDT2 EPB41L2 GLS PBRM1 ARPC1B NLRP1 API5 CD27 IL7 CXCR5 ZNF232 ADRB2 DUSP1 CDK2 MSL3 RBMX CCR2 ZNF106 SSBP2 TFIP11 SGPP1 EIF2AK3 BCL11A PPP1R16B UBE2Z BACH2 ZSCAN18 PLEKHA1 SCRN1 TATDN2 OAS1 SATB1 PFKM BCL6 UBR4 RAB31 PCDH9 NUCLEOLIN MAP3K2 RAB11B BATF ELAVL1 ECHDC2 GNA13 PRCP APLP2 SUZ12 PPP6C SRSF8 TNFRSF1B VAMP1 DYNLRB1 CCR7 CD84 HCK OGT MPZL1 SORL1 ZFP64 TREML2 MRPL40 CBFA2T3 TXN RBFA DUS2 MTDH PTTG1IP HMGN1 ZBED1 DARS2 PPFIBP2 EHD3 IRAG2 CBX7 CYRIA HOXB2 GLRX5 MECP2 ZBTB25 SERPINI1 RNF41 PPM1B POU2AF1 GPBP1L1 NSUN5 PRPSAP1 RFTN1 ST3GAL5 UBOX5 HK2 TUBB6 ARHGEF18 CD1D PNMA1 PHIP EXOSC10 CDK2AP1 ABHD11 CD1C POU5F1 NCK2 SLAMF1 ANXA2 SIDT2 NFE2L1 TNS3 EHD2 DEF6 RBMS1 ENSA PLEK CRIP2 RPL8 PLCL2 CKAP4 DEPDC5 GPR183 TCF4 KDM4B TIMCC GCNT1 TP53BP1 SERINC3 LAX1 ACP5 CERS6 WWC3 CHD1 SNF8 SIK1 CD58 SKAP1 BEX4 TRIM44 ZNF134 LSS BHLHE41 NKRF ZNF395 ECI1 P2RY14 DGKD CIB1 LYRM4 TMEM43 AIM2 CD83 COPS3 PDLIM1 PPA1 ICAM2 TOR3A SMAD3 SCNM1 VPREB3 YIPF1 ECE1 IL10RA CWF19L1 RUNX3 CHD7 UBIAD1 PYCARD GSTP1 NBPF9 TCL1A MXI1

Column: pone.0257343.s002.xlsx-Genes_in_each_module-Module_turquoise
Caption: Genes in each module.(XLSX)  Click here for additional data file
Genes (1620): NOLC1 GTF2H2 SETD5 TRIB3 OLA1 CNPPD1 DMXL1 CDV3 BUB3 WNT16 YBX1 SAMSN1 TMEM41B LARP7 EIF5A GTPBP8 ZNF430 KYNU ALG3 TRAK2 RNF167 MAN2A1 MAGOHB DHX32 BLOC1S1 BICD1 ZMYM2 RHOA HNRNPA2B1 LBR GTF2H3 STAG3 ZNF200 STX8 TMA7 DESI2 FCGR2B CTSB SRSF7 IRF2BP1 RPS6KA5 SSR2 ARFRP1 FOXJ2 CSNK1G3 DPM1 CKS2 SNRPF TRMT61A HNRNPM ACTR6 CRTC1 GLOD4 NRBF2 HLA-DRB4 IFIT1 ERCC5 ABCE1 DUSP22 TRMT61B LSM8 LYPLA2 HDAC1 TIMM23B PPP2R2A E2F5 DND1 TIMP1 IL6 RNF34 RB1CC1 BTN2A1 RTP4 SAP18 ZFAND5 PIN4 BZW2 IFRD2 RUVBL2 CITED1 CSGALNACT2 MRPL16 GET1 PRPF39 URGCP DNAJC24 RAB6A ATM GTF2E2 RAN TIMM17B C4orf46 CCNF ILF2 UCHL5 RNH1 PPM1F LGALS9 PTPN22 TMBIM4 MECR LIMS1 P2RY10 MUS81 KPNA3 RAB1A MTREX PREPL SF3A1 TSNAX TMEM59 RNASET2 CCT6A RIGI RAB3D DNAJA4 SDHC UPF2 SESN1 GBE1 ITGA4 SAP30BP CKS1B EFR3A KAT2B ADO H2BC12L MUTYH MRPL17 FNBP4 STX18 CUTC EZH1 KAT6B PSMD14 DYNLT1 SRP19 PLBD1 MTMR4 CKAP5 PPP2R5D TUT7 USP4 TMEM176A COL9A2 CLK4 FTSJ1 TNFAIP1 ALDH2 EHD1 MRPL57 PTPRC GBP1 SLC7A8 PSMC3 PFKL ENTREP3 KDM3A PAWR FSCN3 EIF6 WASHC4 CATSPERZ GATM ATP5PO PIK3C2A MEGF6 ANXA7 SDHD OCEL1 ADNP SLK AP3D1 UQCRH DDX19A CLTC STAT1 MTERF3 MOSPD2 AASDHPPT KRR1 RBM12 DYRK1B NUP153 GOLPH3L HNRNPA3 RAC1 CTSO DHX29 LIMD1 FBRS SNW1 CPTP RPL41 APOBEC3G PIP5K1C MED13 SMAGP SECISBP2 DECR1 TTC27 HPS6 RFK CAMK2G TMEM126B RASGRP2 CUX1 MGLL PCNP CGGBP1 FAM53C MRPL20 MKRN1 UTP3 GTF3C3 AARS1 RBM6 PHKG2 HP1BP3 CRTC3 PIP4K2B ZNF783 HLA-DRA EIF4A3 PRMT5 MRPL24 RBM15B ATP6V1D LSM3 LHFPL2 MLXIP MTG1 TDP2 RASSF7 BIN1 DYNLT3 POLR2B SEL1L3 SERPINH1 PSMD9 CUL4B CEP170B RNF114 MSH6 BCL2L13 ELF1 SEC24A PIGV NDUFB5 ZNF446 ABI1 MLH1 LUC7L2 HEBP2 CHAC1 ATP5MC3 SCAF11 CLPX OSBPL9 POLE FXYD3 SF3B3 ZNF107 RNF111 LRRC41 VRK2 TMEM35B GET3 APPL1 ZDHHC7 ZCCHC2 SBNO2 UQCRQ IFIT5 TBCA REEP5 ASXL2 UBE2E3 DDX46 WDR82 IFITM3 ATP10B RASSF2 SDHB CD69 DCTD GPATCH8 C1orf56 DSE CAPN3 EDA ATP13A3 PRKAR1A CEACAM21 CCDC28A ZBTB20 FGF6 OPN3 TRIP4 MIA3 PIKFYVE SEC23A NUCKS1 RANBP9 RAB21 C1QBP RBM34 MYH9 ARF3 PRDX3 HMGXB3 EIF4EBP1 CFLAR CPNE7 RCOR1 PNKP CASZ1 POGLUT1 RHOT1 RPS21 DOP1B IFITM2 CMC2 VPS39 SELPLG FIG4 ZNF729 PRKX PARP4 CD5 VAMP7 PSMA7 CHRM5 ACAT1 ACOT9 PLCD1 PLIN1 IER5 ANKRA2 MINDY1 HCCS ERLIN1 TRA2A EZR APOOL DDX3X YPEL5 TAF7 CDC42EP2 RPAP3 TMEM267 MRM2 THOC1 NNAT ENTPD4 SACM1L AIMP1 GNL2 TMT1A OSTM1 BRPF1 ARID5A PDCD10 OAT COX6C PAFAH1B3 IKBKB ACD PSMA4 TOPBP1 METTL8 SGF29 TAF2 DGLUCY HNRNPL GJD2 PPP2CA TM9SF3 SCYL2 PRRX2 PRAF2 PAN2 GNG5 TAPBPL GAR1 MAP4 ZMYND11 NBAS FAAP100 GTF3C2 WDR7 IVNS1ABP IFT57 HADHA MRE11 TMX1 CAMKV LRBA PSMB4 FBXO11 CCDC59 NRP2 CCDC86 FLI1 FCER2 TMEM186 LY75 ATXN7L3B STIM1 FXR1 LASP1 LLGL1 SMC1A ARL6IP1 BICRA PTPA CREB3L2 LOC102724200 STXBP3 DDX60 ANKRD28 NOL8 SKP1 SMARCE1 POU2F1 CCS HDAC11 CAAP1 MAP3K4 EEF1E1 IP6K2 B3GALT4 CTRB2 MRPL9 PPP4R3A SF3B5 ATP8B1 IDH3A NCK1 TOMM40 SNX17 SNRNP25 RLIM SNURF CHRNA3 CYTIP ZNF24 PPIG CXCL9 TRAP1 LRCH4 B4GALT3 SYPL1 ARHGAP45 LAPTM5 CDC16 GABARAPL2 PROP1 ARMCX3 MARCKSL1 LAMTOR2 GNG7 PANK2 DNAJC15 UQCRC2 TAC3 OXR1 POU5F1B LGALS8 ATP6V0E1 RAP2C IBTK SOD1 SNRPA1 AKAP11 RNF138 CMPK1 FXYD5 GLG1 UROD ACAN DDR1 NUP37 CLTCL1 HINT1 TASOR2 PHLPP2 CPSF6 LDHB PPP2R5E CD47 NARS2 DDX21 SEPHS2 SYNE1 TM9SF1 ARFGAP2 STOML1 GLP1R CCDC93 OGFR B2M NPM1 NEDD8 ITGAE ATRIP NOC3L PSIP1 THTPA AP1G1 PIK3R4 COPB1 DNMT1 VPS26A AZIN1 ALAD TMEM80 JTB CASP4 ITGB3BP ARB2A HOPX ALS2CL CNDP2 CTSS RAD21 FHL3 U2SURP BANK1 MRPL4 ZNF862 HNRNPH3 ASF1A TMEM50A MST1 TLR7 ZNF302 DYNC1LI1 ALG12 C19orf53 BUD23 SDHAF1 EPM2AIP1 SMAD2 MOB1A TOB1 PLEKHB2 XPOT SUMO4 TMED9 APOL2 UBA2 ATF4 RBM15 CDK5RAP1 EXOC5 NUP62 VRK1 ANKHD1-EIF4EBP3 GLB1L2 PNRC2 DNAJB9 SEC23IP SLC35D1 SLC5A3 ZRSR2 EWSR1 IHH PPIA SAT1 VAV1 DHX9 HMX1 NDUFB1 ABHD3 NIPBL BCL10 OR7C2 KTN1 MMP19 REEP4 CHMP2B LMBRD1 SMNDC1 COX5A DAAM1 CCT3 CUL4A GTF2A2 HACD2 PHLDA3 MRPL11 CCDC47 SIK3 ABCC5 INPP5F MAML1 IDH1 POMP SLA MOB4 SLC39A6 NDUFAF1 GGCT PBX3 C6orf15 APOC2 FDFT1 CAB39 H2AC6 RB1 RPA1 IK MAP1LC3B SS18L2 P4HTM COL11A2 GPATCH3 METTL17 RECQL ZFAND1 GNPTAB SETX RPL37A LRRC61 TOX4 LAMTOR3 ARPC5 BNIP2 UPF3B BAZ1A FST CBX1 MNDA PLCXD1 TMEM50B TSPYL4 KPNA2 RBM3 PSMB6 SRSF2 CNIH1 UFD1 SLTM STOML2 DDX42 PPP1R2 MVK SH3YL1 NDUFS3 ASL SLC61A1 NFE2L2 RTCA C3orf62 ALG8 HMGN4 ALDH9A1 BORCS6 ITGA10 PUS1 ATP6V1G1 GCA NXPH3 GCDH UBL3 INA ZNF432 UBE2B MAP2K5 AP1B1 RAB11A HLA-DRB1 C1orf174 ATP5MJ RFC4 FRG1 CELF2 ZMIZ2 SREK1 RABGGTB TXNL1 RPL11 RAP1A PHKB SMC3 ISCA1 SORBS1 SNRPE MDFIC FXR2 RTL8C COQ10B ZNF408 PIK3C3 ARFGAP1 AP3S1 PAX8 NAP1L1 COX7B KRAS SPON2 ADAR GRSF1 P2RX1 ZDHHC17 EIF2S2 STXBP2 RNF11 RABGAP1L CD48 ZNF14 EVI2B ODC1 FKBP8 HLA-DRB3 CSNK1G2 EID1 COA7 NKIRAS2 PRKACA SP2 DCTN6 LAP3 NUP160 TES MYOZ3 CELF3 UFL1 TGFB3 ALDOC TAGLN CCNG1 NOAZFP NKTR RNF44 TNKS2 RALGAPA1 ACTL6A ZNF267 MTF2 MAP3K5 RNASE3 REXO4 ABCC1 RBL2 SH3BGRL PKNOX2 DSTN PPIP5K2 ABCF3 XAF1 TTC38 DCPH1 VCPKMT ENOPH1 DOLPP1 FBXO3 TSG101 SRPRA LYSET ATF1 ACYP1 RHOT2 RESF1 HSPBP1 COXFA4 RNASEH2B SART3 KLF11 ARHGAP19 VBP1 COA4 RASA1 ZFYVE26 DNAAF1 BMP4 MRPL49 FASTKD3 MFNG TREX1 TLK1 IL10RB SEC23B ASCC3 UBQLN4 PCYT2 CASD1 ZNF652 TNRC6B NARS1 NDUFAF4 NAE1 SUMO2 DGCR6 FANCC FBXL5 VPS11 ZNF276 NLRX1 ALG13 TRIM8 BZW1 NDUFAB1 MTMR3 MED4 TRIM34 CETN3 TIMM13 UBA3 BLVRB NAA50 PRPH OAZ2 MED17 GRWD1 ZNF574 HARS2 MPPE1 PPME1 PCNA RPL10 TTC3 TMEM230 METAP1 CBX6 GPR12 NRDC GCH1 AVPI1 CCT5 LMAN2 HEATR1 DENND4A HYI PSMD7 PKIA RPS27A CD6 DCUN1D1 TRIM25 WBP1L PRKAR2A AMT ELOVL1 SNRPD3 KCNN1 TSSC4 PIGF UBE2N P2RX6 ZNF410 TRMT2B PSME3IP1 BTNL3 MYO1C SLC35E3 QRICH1 DENND3 CTBS GOLGA5 FTSJ3 ARPC3 TRIP12 AAR2 PYROXD1 POLR2G TFB2M PI4KB FAM168B RAP1GAP TRMT1L SAP25 FBXW2 PELI1 CCNC CTDSP1 HSPD1 DUX1 RPL23A NBN FAM50B SETBP1 DCP1A CTF1 XDH SSBP1 ICE2 RLIG1 NDUFA5 TMEM63A CLIC1 LY86 RRN3 HSPBAP1 RAB4B DIP2A MYL6 RYK CD3E THUMPD1 CAPZA1 NOS1AP ACAP2 FCRL2 RAB9A GRIP2 DHX34 AMD1 MON2 SMARCA5 KIAA0586 MAT2A VWA8 TBC1D9 RPS25 SLC20A1 VARS1 KIR2DS5 HPS5 BUD31 TSEN34 RANBP6 ATG5 H3-3B UNC119 FNDC3A TMEM127 MRFAP1L1 CLMN SLC43A1 PUF60 BLTP1 MORF4L1 CHD4 TWF1 OGA LDB1 SUPT6H BARD1 PPP3CA ZNHIT3 RBM14 TSPYL1 INTS6 B3GAT3 CCDC91 DOCK2 COPB2 ERBIN CYREN GNAI3 CAVIN1 MAPK9 SUCLG2 LIPE TRIM37 NFYB YY1AP1 GMFB CUTA TFE3 IFI35 CIAO2B CCND3 ARID4A N4BP2L2 TNS4 DDX18 MTMR9 PGAM1 HSPA13 SLC23A2 PRSS53 UBE2D1 DCK IL13RA1 RABEPK URM1 MRPL58 CNTN2 COL13A1 BCAS3 SRSF4 RGS6 LTB GDPD5 AHNAK BTN3A1 KLHL24 MAEA GYG1 C6orf62 SNX2 EIF4A1 MRPL33 LSM6 RUSC1 CLK3 TDP1 OAZ1 NFYC TTLL12 B3GNT4 ACSF2 DERA BCAT2 BTN3A3 MKNK1 TRIP10 GLT8D1 MRPS30 GSAP KDM3B COX5B NUMB TIMM9 KIR2DL5A DUSP12 GHITM HMGXB4 PRKAG1 FKBP3 DIS3 TRPM2 SND1 YY1 DYNLL1 ARMH3 RNF141 SPTLC2 ZNF688 DDIT3 PARP16 FAM53B H2AZ1 TAOK1 ECE2 EIF4ENIF1 USP25 CD164 TUBGCP3 ING4 BTN3A2 NDRG3 STK11 CCNT2 FCGR2C PITPNA TOM1L2 PTCD3 CNR2 ERN2 AMZ2 FOXN3 PIGG SLC1A5 CAPRIN2 TUG1 CDK12 POP4 UBE3B CCT2 TMEM14A PSMD12 RMI1 GAPVD1 SLC35A1 SIRT2 UBAP2L ARVCF PRNP NDFIP1 ECM1 PISD GLI3 DNAJA1 CEP170 CHST10 NPRL3 PARM1 POT1 PCGF1 SFI1 CHMP4A CNN2 REPIN1 MEPE HDAC7 AKAP8 MYL12B ANAPC5 TOMM20 PRPF3 RPL36AL CZIB HNRNPD RPL4 GDF2 PDLIM2 ZNF84 NIPAL2 RGS19 RSL24D1 DERL1 CYTH1 NDUFB11 TSPY1 IGFBP4 HERPUD1 LDOC1 OSBP MSRB1 TMEM14B RPL30 DDB1 DDAH2 NXT2 AKR7A2 IP6K1 SOX13 ADI1 TOR1AIP1 CAND1 RFX5 TM9SF2 RACK1 ERG28 STAC PALM2AKAP2 CRYZL1 BBX NOL6 CARS2 POLR1E NOC2L RAD1 LAMP2 RUBCN PCYOX1L CPNE3 RABGAP1 RNF122 BRD8 ADD3 OFD1 ARCN1 MGAT1 TASOR EIF1B TVP23B APBA3 STAG1 RDH16 SCPEP1 RNASEL NMRK1 DENND10 MAP3K3 PLSCR3 CASP8AP2 LPGAT1 TTC13 IFI30 RPL26L1 PPP1CC UTP11 FAM168A SLC25A24 APOC4 CTNNB1 RBM39 TMCC2 CPSF1 TREM2 SRP14 MISP ABR TUT4 NELFA REST PCM1 PXN GDE1 ATP6V0B DOCK1 ZNF672 VPS13C RWDD3 PIAS1 SCAMP5 HPRT1 FURIN WWOX NME2 TMSB4X PJA2 AGA SCFD1 NAAA SNAP23 ACTR5 MAST2 WTAP ADD2 RAB3IL1 THOC7 PHTF2 MAPRE1 SPTBN5 GNE NAA15 PIP5K1B EMC2 MYNN CFAP45 H2BC12 NOL9 EML4 ANKRD12 UQCRB TRIM38 MPC2 ALOX5 PSMD1 TOMM34 SKP2 ATP6V1A SWAP70 SNN PAPSS1 EIF1AX CCNH PSME2 YWHAZ PLIN3 RAB5IF MTHFD1 THYN1 SP3 CYLD TRAF3IP3 RAB13 ORC5 TNFRSF14 RCOR3 GRAMD4 PMAIP1 SIAH2 ACADM NR1D2 ZC3H7A POM121 VKORC1 CASP7 UBE2A HSPA14 GYPC SPRY4 SLBP SHLD2 PRDX6 TENT4A EPS15L1 UQCR11 ANP32A NOD1 XPNPEP1 AKIRIN1 PTGES3 MPG NDUFS4 MAT1A PRDM14 EIF3F CES2 GALNT7 EIF2D SAXO6 RPP30 QRSL1 LRIF1 ZFAND6 HMGN3 RPS27L SERPINB6 LIPT1 HSPA8 YTHDF2 HMGCR TBCE DPH5 MAP3K19 MAPK13 AGL ADSS2 ADRB3 TSPAN32 MED28 CLNS1A SLC52A2 PUDP DIMT1 AP5M1 SP100 UFSP2 BCKDHA C11orf58 KNOP1 GTPBP2 YLPM1 KAT7 AKT3 HSD17B4 PSMA3 NCBP2 TCEA1 ATP5PB SLC30A9 HTR3A SCAF8 MRPS35 UBE4A CCSER2 ATP5F1E SNRNP27 TP53I11 SRSF11 CCDC90B PA2G4 PNO1 CHMP5 RTN4 EVI2A KCTD5 UBAP2 LRPAP1 BABAM1 RAD17 NDUFB6 ZNF217 PGK1 RBM38 ANP32B PRELP C11orf68 HIGD1A RNF130 FAM50A HNRNPA1L2 MDH2 MNT KIAA0319L GPHRA RAB7A PGD PDCD6IP REC8 ACY1 ATP6V0D1 VGF SLC15A2 DEK LMBR1L C1D SUCLA2 IKZF1 DNTTIP2 SNU13 SLC35A5 CREBBP NOSIP SERBP1 CD244 ZNF83 EDC4 MYO9A ISCU LOC728392 KCNA3 CHMP7 TTC19 RBM22 MTIF2 IL4R DLD DMTF1 HUWE1 LYPLA1 C6orf120 FANCL NSMCE4A H2BC5 MAP3K10 CD68 CLCN6 NPTN RPS6KA4 IFI44L MRPL23 FNTA SAP130 FPGS WDR74 GSK3A MEAF6 RPL36 AQP3 EMID1 PUS7L ITGB2 ESF1 STX4 ZBTB35 ORC4 NCOA3 SH3GL1 LYPD3 RSRP1 LGI2 LBP NXF1 ATP5IF1 PRR11 CLDND1 PIP5K1A CPT2 TRMT13 PCMT1 PLIN2 PRB1 IL15 PSMD10 ECHS1 MFSD1 PCBP3 DBI CD7 VCP NDUFB4 ARHGEF6 CCT8 HCFC1R1 NOP2 KMT2B PADI1 SMPD1 PTER MATR3 KLF10 NFU1 ZMPSTE24 KIAA0040 LRP6 TXNDC9 KLF7 CDC50A SLC25A32 PABPC1 COMMD8 AP2M1 RPL24 CLN3 IL17RA PWP1 EED LAMTOR5 COPA CASP1 HMG20A YIPF5 CD53 NMI RAB5A TOR1AIP2 RNF40 CHCHD7 CLASP2 MRPL22 ERC1 ITGA5 HAP1 PARK7 VDAC2 NAGK NIT2 COQ8A HIVEP3 FASTKD1 SENP5 RSRC2 RPS6KA3 ATP2B1 MBD1 PSMB1 VAT1 IFNA17 ABCF1 ATG12 PJA1 SMCHD1 ZFC3H1 NDUFS6 NDUFB3 THAP11 DENND1B VPS4B FTH1 PHC2 MRPL42 ATP5PF ISYNA1 OSBPL11 DNAJB14 CTNNBIP1 CARD8 RIOX2 PLCB2 LYL1 SDHA PGGT1B TSPAN31 BCL2A1 HHLA1 ZNF747 RABAC1 CACYBP TIMM17A TBL1XR1 TRAPPC4 RREB1 FTL TENT5A OR10J1 DCAF7 LEMD3 CYBC1 TAOK3 CHMP6 ATXN7 HERC1 BLNK PIDD1 PLA2G2D COPS2 MYO15B NUP133 LTB4R INSIG1 CLDN15 LSG1 EXOSC7 RNF14 PINK1 STX10 RPA3 MCTP2 CACNA1F PSENEN PAX1 MICALL1 ITPR2 ROCK1 GAK AXIN1 PSMB9 SLC3A2 MBOAT7 PARP6 RPL27 SEMA6C HDAC9 LAIR1 PAPOLA COX7A2 RRAGC SLC39A2 ENTPD6 LILRB3 ZNF12 TERF2 DRD5 MTHFS RARS1 ARHGEF17 MXD4 SLC25A36 RSL1D1 MBD4 CRYM TMEM131 NUP43 NPLOC4 ERP29 SH3GLB1 DMBT1 SKIC3 USP7 LILRA6 PRKAR1B PPCS TSPO DDRGK1 STARD8 UBR7 RALGPS2 PER1 SPECC1L PAM16 BMI1 CNOT1 C11orf24 ATP6V0A1 SECISBP2L PLCG2 KIF21B LARP4 CCR5 ADH5 DNAJC16

Column: pone.0257343.s003.xlsx-Sheet1-node1
Caption: PPI network.(XLSX)  Click here for additional data file
Genes (881): HNRNPC MYO18A RPS16 SDF4 CYFIP2 KLRG1 UBA7 CSK ARHGEF1 PSMC5 MAP3K11 GBP2 CHMP2A NCOR2 MRPS34 GNG10 ODF1 ADPGK MSL2 SUN2 INTS11 CALCOCO2 SUPT4H1 GNB2 EIF3I GPHRB PPP2R1A JMJD1C GNAI2 RBM10 ABHD17A BBLN LSM7 CDK2AP2 ELF4 GMPR2 RGPD5 GADD45B CALM1 MAN2B1 CBFB PSMD4 CEP85 TUBA1C TIMM10 SCAP DRAP1 S100A4 KIF5B CAD ARAF CANX PRRC2A UBE2V1 RNF19B BAP1 SRRM1 SNRNP70 XRCC5 RBM4 TUBB3 ABCA1 PDPK1 ILK TBC1D10B ARID5B GRINA DAXX RNF146 CLCN7 MAST3 ENO2 PRKCD RAP1GDS1 MX2 TNFAIP3 R3HDM4 KLK1 BANF1 NARF MVP HDDC2 RBBP4 PRDM2 PIK3CD RAB5C GTF2F1 NOTCH2 PTPN6 RASSF1 DAP NEMF DCTPP1 SETDB1 EVL NELFB TRIM28 ESD PCBP2 DENND4B FAM222B DNAJC2 CTR9 LSP1 TAPBP GTPBP6 OGDH PRMT1 SGSM3 PAFAH1B1 FUCA1 POLR2A NOL7 ADRM1 POLR2I KCTD13 PNPLA2 AHCYL1 PTOV1 PHB2 P2RX4 PTCRA TMC6 ASXL1 PTK2B PTPN9 PIGP BRD4 CRBN PRKCSH PCMTD2 TOP3A ELMO1 GNAS EIF3M EIF4G2 HLTF STUB1 PIK3R5 SNRPD1 RAB1B BAG1 PRDX1 SON PTCD1 SH3BGRL3 BAZ1B ARHGAP17 BLK TTC31 HSBP1 RPS2 GYS1 CLIP1 TCTN2 GEMIN6 FCHO1 ANKRD11 UCP2 CSF2RB ATG14 PREB SIPA1 TPM4 APBB3 RNF38 TIMP2 RRAGA SEC24C CDC37 ORAI3 DGKZ COBLL1 RPL27A PFN1 PRKD2 GRK2 ARPC4-TTLL3 KCTD7 INTS3 PSPC1 STX5 RPL10A ARFIP2 NOMO1 RGL2 LY6E ATP5ME UBE2L6 DDX11 KBTBD2 GABARAP EIF3B CABIN1 DENR PSMF1 CORO1C TMEM39B UBE2M CDKN1B ARPC4 ELK1 AP1G2 MCFD2 USP21 ME2 SHFL FMNL1 DIAPH1 SPG7 HECTD3 SLC17A9 SF3A2 SH2B1 CDC73 ARHGEF2 SASH3 RHOG MYG1 IL11RA BCL7A SSRP1 INPP5E ATP6AP1 RAE1 MDC1 MBD2 MAP4K1 MRPL18 CLIP3 OAS2 CAPZB PSME3 STAG2 KCMF1 CEP192 GSN MAPK6 MPRIP RPL9 RPP14 LITAF PARP1 WBP11 JPT1 RPS6KA1 ICAM3 CIC NUCB1 DNAJA3 SLC12A6 STK25 COPG1 FLOT2 SLC30A1 RHBDF2 RNF4 MTO1 KANSL2 MCM7 SET DYNC1H1 ARL2BP BASP1 DUS1L HLA-E SUPT5H NSUN3 LIMD2 ACTG1 HILPDA JAM3 CNP PPP4C KLF2 H2AX ATP6V0C HSPE1 RALY COA3 EIF1 RNF220 MAP7D1 CXXC1 CUL9 YTHDF3 NAP1L4 NT5C2 ACTR2 TRAPPC11 SLC15A3 LAT2 TRAPPC3 TBL1X ANAPC2 STAMBP MRPL48 GBF1 DDX39B CLK1 ADCK2 ATP2A3 GLRX KCNMB4 SEC24B DNPEP POLRMT MEPCE ATP5F1B RFXANK TP53 ITSN2 PYGB MEN1 GIT2 CHD8 HELZ IRF1 RPL7A NUMA1 MED12 NDUFB2 RPS3A GLUD1 RPS14 MED16 PSMD5 SDAD1 EIF4B CD44 IQSEC1 YIF1A HDGF GANAB MAPRE2 TNFRSF10B COMMD10 CDCA4 POM121C ARHGDIA ACAP1 EHD4 HK1 HIPK1 RPN1 EMP3 TUBB TMED5 STAT6 DVL1 XPO1 MAX RPL15 MRPL39 TTF1 RPS4X ARL6IP5 TFEB ELOVL5 RELB CRYZ AGAP5 HDAC5 MCCC1 ALDOA GRK6 BET1 PEA15 FCMR FLNA HEXA CCNI ITGB7 PHB1 PARP8 DNAJC8 BAZ2A HSP90AA1 AKAP1 KPNA6 ACTB RNPS1 PDE6D NFATC1 AKT1 KDM1A CPSF7 NUP42 HDAC6 EEF1D RIPK1 RAD23A RPL23 TMBIM1 SMYD5 SH2B2 BTG1 CD81 TOLLIP PABPC3 CCNL1 SF3B2 SLC12A9 BPTF EBAG9 CYB561D2 CAPNS1 RPF1 RUNX1 RAB8A FKBP15 SFPQ SLC25A22 PLEKHO1 PCIF1 APH1A AKAP17A BAK1 ATRAID MAP4K2 RETREG3 ATP6V0E2 KDM4A SNRPA PPP3CB TRMT112 GUK1 NIPSNAP2 FAM32A TGOLN2 TNIP2 SULT1A3 CPNE1 TBC1D1 GOSR1 PRKACB PTGES2 UBE2I CALM3 EPHB6 AP2A2 LARP1 LHPP STT3A ABHD14A HLA-C DNM2 NSA2 HMGA1 CDK16 CIZ1 BTBD2 CSNK2B ETFA MRPS17 VASP GDI1 KPNB1 MED25 ATP5MC1 ULK1 ALKBH1 EML3 MANBA PRPF8 MAP2K2 ELOB NDUFS8 PPP1R12A GMPS SPINT2 RPS5 S100A6 ECSIT VPS51 CAP1 COPS6 MRPS31 UBAC1 UBA52 CD320 STK10 PRPSAP2 VIM HCLS1 BAG6 DR1 HNRNPUL1 PQBP1 TRAPPC6A AGPAT1 INTS8 PNOC PKM RPL18A MED22 PTMA ENY2 RGS3 ATP6V1E1 OSTF1 PNPLA6 GSTK1 RBCK1 PEF1 H2AZ2 GORASP2 CUL1 VPS37B SNX27 ZNF384 NFKB2 LPCAT1 ADIPOR1 SRP72 SRSF5 TAX1BP1 ILF3 TUFM TAF1D CD74 CNPY3 ALDH18A1 POLM MACROH2A1 RTRAF SNRNP40 NEK7 SF1 USP10 PSTPIP1 H2AC18 BANP EXOC1 MINK1 BCL7C MCCC2 NCSTN LAMP1 EHBP1L1 CNNM3 BRD2 ETS1 SRRM2 NUP93 NAGPA WDTC1 ARHGAP15 COX7C EIF4EBP3 PEBP1 CBR4 GPSM3 MICAL1 KDM5A SNX3 CSTF3 PYCR1 ADAM19 RPL13A MAP2K3 GRPEL1 HADHB BST2 CLPTM1 IKBKG CHMP1A IRF3 BDH2 PABPC4 RPL39 CRMP1 IKBKE HIP1R EIF4G3 EDEM2 DPH1 MAPKAPK2 CAPN1 GTF2H5 CDK11A RAB29 JUN TKT LYN PLPBP EEIG1 RPL21 ATG13 TPR NISCH CD19 PPP6R1 LIMS2 CFL1 CNOT7 PKD1 FBXO16 MBTPS1 MTMR14 DGKA UBB RPS15A MICAL3 NCF4 FBXW11 AUP1 CD37 NUTF2 PPP3CC CD79A NIT1 PFKP JUND MRPL2 SREBF2 IST1 RPL10L POLDIP2 RPS12 PLEC ARF6 MRPS33 RBM42 DHX30 DAP3 UBTF LILRB1 RPL35 YWHAQ TLN1 DUSP3 TSFM CSDE1 KCNAB2 NMD3 ETHE1 SINHCAF C18orf32 COX6B1 MLF2 IPO13 ATP5F1A FBXO7 MRS2 TARS1 ADA2 ACTN4 P4HB STAU1 STAT3 NONO PGGHG RPL12 COTL1 RPS6KB2 PECAM1 NR1H2 SPEN INO80B CTDNEP1 NCOR1 PRRC2B TUBB4B ANKMY2 RAB2A GABPB1 TBC1D17 RPL28 TM9SF4 INPP5D ATP5MG NFKBIA GCN1 IL27RA CHKB CD22 UBE2H CORO1A ANKRD27 MRPS22 RELA PPP1R11 CENPT SPI1 SCAMP2 INTS5 VEGFB HGS LSR ACO2 SF3B4 RFC1 BSG MRPS10 BTG2 PDHB VPS13B IL2RG TPI1 TAF10 FAM13B COPS4 FAM162A PSMC2 HPS1 ASH2L HDLBP CTBP1 RPL38 TEX10 PARVB PAGR1 TYK2 MCM3AP RPL34 RUFY1 ATP11B ARHGAP4 PEDS1 GPR18 BACH1 ACIN1 HEXB SKIC2 PLD2 NME4 AAAS KLF13 BCL7B RAB5B OGFOD1 HYOU1 DNMBP GATAD1 KRI1 NDUFA8 SNRNP35 PMPCB MED15 SPATA20 PLOD3 PSD4 FGD2 UBR5 SEC31A GGA3 COPS8 RPL29 RAB22A USP11 UBE2V2 OS9 COX4I1 LSM2 CSNK2A2 CSNK1D RPL6 MYL12A NCOA4 IL1RAPL2 H1-10 ESYT1 COX7A2L SNRPD2 STX6 PPIE FKBP1A GSS INTS15 STX12 TAF12 HMGN1 EIF3A MRPS18A PIM2 RPL37 CDC40 MYO9B RFNG RAD54L2 POLR3K FAM111A UBA1 CHTOP CALM2 ACAA1 CS METTL9 H4C2 PABPN1 MAP3K14 DCTN1 PLAC8 MSN HTRA2 PTBP1 KCNJ5 VTI1B JUP PCBP1 CDK7 KDM5C SYNGR2 ANXA5 CASC3 CLSTN1 ASB6 MCRS1 EFHD2 DDX5 ENO1 CSNK1E TRRAP HNRNPA0 SYT2 KAT6A SPTAN1 SLC25A1 PRPF4 PFDN2 SLC25A11 CLTA COPE TUBA1B EHMT2 MCTS1 RPRD2 ANXA6 KLF3 MAGED1 GPR132 DDX41 MGST3 ARRB2 IL16 STK24 RXRB ATP5PD ANXA11 SPPL2B PITPNM1 COPS7B IRAK1 PAXBP1 TLE5 BIRC2 UQCR10 RHOBTB2 NHP2 NADK GPI AMMECR1 NXT1 KDM2A NFKB1 NDUFC2 AHCY LRRC47 IRF2 LMAN2L CERS2 GOLPH3 GMIP GM2A RPS27 GABBR1 GTF2B CARS1 ABCC10 TNIP1 SCAMP3 TNK2 HIRA GNB1 VPS52 TLE4 SAFB2 SNRNP200 SH3BP5 APEH

Column: pone.0257343.s003.xlsx-Sheet1-node2
Caption: PPI network.(XLSX)  Click here for additional data file
Genes (885): DDX39B NDUFA8 PPP3CB BCL7B CAPN1 TBC1D9B H4C2 CNOT7 SYNPO LRP10 RNF19B SF1 RPL37 SMYD5 PPP3CC ENY2 DUSP3 TEX10 SEC31A USP5 HYOU1 NHP2 EHMT2 C18orf32 YWHAQ ZFP36L2 RPL23 NUTF2 ZNF443 ARHGDIA SYT2 ILF3 ATP5MG KPNA6 FLNA TRRAP ATP6AP1 GTF2B NFATC1 COPS4 LHPP MRPS33 DNAJC8 OS9 LMAN2L PTGES2 PTK2B NCOA4 ARRB2 UTRN DCAF8 POLR2A ORAI3 YTHDF3 ELMO1 CANX PLEC GGA3 SNRNP40 RNF187 TRAPPC3 PDPK1 NIT1 NADK CNP COX4I1 XPO1 COPS6 ATP2A3 COPS7B SF3A2 SNX27 PARP8 TIMP2 PRKCD PSMC2 USP3 SASH3 CDC73 HIPK1 PIK3CD NUP42 CD81 ZC3HAV1 PSTPIP1 EIF4EBP3 TMX4 GRK2 RXRB SPTAN1 UPF3A SQOR KLRG1 ZNF148 PCSK7 EBAG9 BDH2 LSR IST1 STK25 KCTD13 GNB1 ADA2 SH2B2 DENR PTOV1 PLAC8 ACTN4 SZRD1 TTC31 VPS52 PIM2 ZNF324 MED15 DDX11 BAZ1B ATG13 MRPL2 DRAP1 NCOR2 USF2 CDK7 TCIRG1 RNF220 PIK3R5 CERS2 PREB MAP2K3 KRI1 INTS11 ELF4 IRF3 CAPNS1 CAP1 SNRNP35 DCTPP1 PPIE RPS15A SLC17A9 ATG14 MVP ATP5F1A RPL28 HSPE1 GOLPH3 PRDM2 PTPN6 AP2A2 LILRB1 NSUN3 TSPAN14 BCL7C GORASP2 TLE4 MLF2 KIF5B DAP3 CSNK2A2 RBM4 CYFIP2 CBFB UCP2 PABPN1 SPINT2 GSN MAP3K11 RAB29 FBXW11 SSRP1 FKBP15 SRRM2 PCBP1 CHD8 RPL21 MAP4K2 UBA1 CDKN1B PTBP1 EIF1 KAT6A EEIG1 FAM193B SRM MED16 CLIP1 TBX21 ARPC4-TTLL3 AHCYL1 TRPV2 DVL1 KCNJ5 KDM5A GMPS GLRX TMEM214 MCTS1 LYN TBC1D10B MRPS17 PYCR1 MSN POLRMT PSMD4 RAB2A BANF1 ABHD17A NR1H2 RAE1 ASB6 GIT2 PYGB RPRD2 DCTN1 MYL12A YIF1A SCMH1 DYNC1H1 TRMT112 RPL6 RANGRF ULK1 SCAMP3 ACTG1 ZNF384 LAMP1 DDX41 UQCR10 DGKZ ZNF544 MEN1 NIPSNAP2 STK17B DNAJC2 NME4 JPT1 PLOD3 EML3 PCBP2 CUL9 EIF3M EFHD2 GANAB HEXB UBP1 BST2 RPL38 BAZ2A COX6B1 DNAAF5 BIRC2 UQCRC1 HTRA2 PPP1R14B IKBKE SH3BP5 TFEB APH1A TRAPPC6A CRBN WDR13 RNPS1 DUS1L BAP1 PARVB ACTR2 DIAPH1 EIF3A ANXA5 RPS14 GRK6 JAM3 GOSR1 UBE2V2 CSNK1E SUPT4H1 PRKACB PEA15 PFN1 CSNK1D BRD2 RPL10L PLPBP SRSF5 RIPK1 SMPD4 SLC75A1 GUK1 GNB2 RPL15 HLA-C PRPF4 RPS4X SNRPD2 SFPQ JUP EIF3I TAF10 RALY CPSF7 PFKP SNRPA PLEKHM2 IRF2 H2AZ2 PFDN2 KDM4A TRIM28 RPS6KA1 MRPS31 PSMC5 VPS37B KPNB1 CRMP1 DHX30 STUB1 RUNX1 MCRS1 PALM2AKAP2 UBE2M MBTPS1 OGDH TAX1BP1 PABPC3 EIF3B PDE6D NSA2 PPP1R12A WDR70 ITGB7 LRRC47 KLF2 WDR83OS SNX3 POM121C OSTF1 PKD1 PMPCB ZNF335 CSDE1 SGSM3 LIMS2 MYO18A FCHO1 S100A4 WDR45 RAB5C IRAK1 H2AC18 TIMM10 FCMR CEP85 WAC MRS2 TECR FMNL1 CAPZB GABBR1 PNOC OAS2 MDC1 NFKBIA PAFAH1B1 PTPRCAP RPP14 SLC38A10 PEDS1 PTPN18 MAP4K1 PRPF8 RAB1B HNRNPC JUND RPS5 RPL13A MCM3AP HPS1 ZNF76 HCLS1 GMPR2 NAGPA WBP11 CD320 RAD23A GBP2 OGFOD1 ATP5PD NISCH HDLBP PSPC1 LSM2 RPL10A UBR5 CAD ATP5ME ZBTB5 PHB1 HNRNPA0 TNFAIP3 INO80B SPOCK2 RGPD5 VIM MAX STAG2 HDHD3 TPCN1 STK24 BAG6 PCDHGA11 TBL1X MBD2 TRMT5 NARF RPS2 TLN1 SH3BGRL3 PTMA MEA1 NOTCH2 UBA7 RAB5B ZBTB24 PTCD1 DNPEP SH2B1 CD79A PITPNM1 RHOG SET USP11 KDM5C PEBP1 PSD4 MAPKAPK2 ENO1 ODF1 WNT10B TBC1D1 HSP90AA1 ALDOA XRCC5 ETS1 MRPL18 TTF1 TAPBP CLK1 LSM7 ESYT1 RPS12 HDAC5 CD44 ST14 TOB2 GTPBP6 TOP3A PABPC4 ABHD17B GABARAP ELOB OSER1 CHMP2A TPP1 TIMM8B RUFY1 ICAM3 RPL12 ESD USP21 EXOC1 RPL34 ASXL1 DAXX FAM32A ZYX RFNG ATP6V1E1 POGK POLDIP2 MRPL39 EIF4G2 RPL7A ME2 RGS14 MRPS34 RAB22A PEF1 RBM10 EEF1D INPP5D POLR3K SLC25A22 TP53 CARS1 PECAM1 NOL7 VPS51 RPS16 RAD54L2 GRINA BSG RAP1GDS1 PKM NT5C2 TNK2 SPEN RFXANK FLOT2 INTS8 ILK NUP93 SEMA4D COMMD10 EHD4 CD37 RNF13 DGKA FUCA1 TAF12 ARHGEF1 COX7C COPG1 CTBP1 PLD2 BAG1 LITAF RNF146 GABPB1 PRPSAP2 SNX19 GPR18 HIP1R STAT6 NEMF ARHGEF2 CDC40 RHBDF2 COX7A2L ATP5MC1 TBC1D17 TMEM259 EVL FBXO7 KLF3 CALM3 MINK1 NELFB SAFB2 WBP2 CPNE1 STAMBP DNMBP RELB GSS ARF6 RPS3A GEMIN6 RRAGA RBCK1 PDHB CALCOCO2 RPL27A INTS3 CHTOP HDGF SKIC2 KBTBD2 XAB2 TNIP2 BPTF SPIB UBAC1 HK1 RPL29 MMADHC UBE2H PRKCSH SUPT5H PPP1R11 MAPRE2 LSP1 ZFP36 NCOR1 STAU1 GPSM3 RIN3 HMGA1 INPP5E NMD3 SYNRG PPP6R1 CD19 MEPCE RPN1 PAXBP1 APEH MSL2 GM2A TUFM RPS6KB2 TUBB3 TUBD1 SRP72 TMC6 MTO1 KCNAB2 CALM2 TOLLIP COPS8 LARP1 MRPL48 TCTN2 MED12 CDK16 THEMIS2 TPM4 RNF10 TKT INTS5 CD22 SLC25A11 KCTD7 UBE2L6 MAPK6 TYK2 CSF2RB SRRM1 SCAMP2 SEC24B PSMF1 PMF1 STX12 HIRA TMEM109 CBR4 TRAPPC11 FBXO16 MAGED1 NFKB2 CEP192 TSC22D4 MAP3K14 BRD9 NUMA1 MCM7 MGST3 SULT1A3 ZNF839 KDM1A HLTF CHKB CALM1 STT3A VPS4A MACROH2A1 SETDB1 GNAI2 CD74 ETHE1 ELOVL5 HEXA SNRNP70 NEK7 TPI1 SF3B4 VPS13B LAT2 H2AX RPF1 NCF4 HECTD3 MPRIP PLEKHO1 CDK11A TUBA1C RASSF1 CLIP3 MED22 CSK ATP5F1B TMED5 DNM2 TMBIM1 ENO2 MCCC1 CXXC1 MAP2K2 PQBP1 PPP2R1A SSBP3 SIPA1 RGS3 IRF1 SH3GLB2 UBA52 BAK1 GCN1 SYNGR2 RFC1 PHB2 RGL2 NCSTN VTI1B TARS1 SHOC2 CUL1 MRPS18A WASF2 CORO1A KANSL2 RAB8A GRPEL1 RELA ERMP1 GLUD1 HADHB ZBTB22 UBB GBF1 ZNF586 STAT3 ITSN2 PRICKLE4 SLC2A6 SDAD1 CRYZ TRIO PRRC2B PRRC2A PNPLA6 HLA-E PPP4C NDUFS8 HMGN1 CDC37 RPL9 SON MX2 WDR11 ALDH18A1 IQSEC1 R3HDM4 SPI1 TSFM S100A6 YARS1 WIPI2 GNAS SREBF2 BRD4 MRPS22 JUN GPR132 CLTA CFL1 RPS27 EPHB6 GNG10 RPL39 SLC41A3 KDM2A PAGR1 CSNK2B PRMT1 SLC5A6 AKT1 DNAJA3 BASP1 GTF2F1 GSTK1 VEGFB NDUFC2 GYS1 PTCRA UBTF MRPS10 TUBA1B RNF38 SLC25A1 CSTF3 ZNF211 GTF2H5 EIF4B PRDX1 SULT1A4 PSMD5 STK10 CHMP1A HNRNPUL1 CCNI CCNL1 SPG7 POLR2I GDI1 SDF4 IL2RG MANBA MAN2B1 NONO TNIP1 HELZ RBM4B GPI TAF1D CASC3 STX6 ZC3H14 SF3B2 WDTC1 NXT1 SERINC1 GADD45B SH3TC1 IL1RAPL2 NOMO1 HDAC6 LIMD2 NAP1L4 SNRPD1 PARP1 RBM42 PPDPF DAP ARPC4 NFKB1 EIF4G3 RHOBTB2 MCCC2 RBBP4 NDUFB2 ATP6V0E2 TUBB IKBKG ARHGAP4 SEC24C PTDSS1 COTL1 PTPN9 KCMF1 PSME3 DR1 VASP RNF4 HGS SUN2 LPCAT1 TM9SF4 STX5 ARHGAP15 ZSCAN32 WDR6 ZHX2 UBE2V1 TPR CORO1C POLM DDX5 ZNF282 RPL35 ARFIP2 SCAP ETFA EDEM2 UBE2I PNPLA2 TGOLN2 COPE USP10 MAP7D1 MTMR14 TUBB4B PRKD2 TNFRSF10B DBP NUCB1 SNRNP200 FKBP1A MCFD2 RPL18A P4HB MED25 CS CTDNEP1 CTR9 ATP6V0C MYO9B

Column: pone.0257343.s007.xlsx-SVM-RFE-Selected_variables
Caption: Feature selection of machine learning.(XLSX)  Click here for additional data file
Genes (8): ELOB HNRNPC RPS16 RPS14 PFDN2 PSMC5 RPL15 UBE2V2

Column: pone.0257343.s007.xlsx-RF-Unnamed_0
Caption: Feature selection of machine learning.(XLSX)  Click here for additional data file
Genes (112): RPS14 ATP5F1A JUN RPS4X TPI1 UBE2I UBE2M COX4I1 H2AX NFKB1 DDX39B MRPS10 UBB GTF2F1 CSNK1D RPL9 ELOB PKM SF3B2 ACTB MRPL2 RPS3A PCBP1 EIF3I PSME3 STAT3 TUFM PLEC EIF3A KPNB1 RPL12 ENO1 HNRNPC RELA RPS27 PSMC2 YWHAQ PHB1 RPL18A PTBP1 PRPF8 PARP1 PEBP1 PCBP2 SF1 PSMC5 RPL13A DYNC1H1 SNRPD1 DDX5 CSNK2B UBE2V2 NHP2 POLR2I MCM7 SNRPD2 EIF4B NCOR1 RPS15A DNM2 POLR2A WDTC1 RPL29 PRMT1 RPN1 RPS5 RPL27A GMPS NMD3 PSMD4 XPO1 ATP5F1B NFKBIA CFL1 AKT1 HSPE1 KDM1A SRSF5 RPL23 UBA52 RPS12 HDAC6 EIF3B UBA1 TPR TUBB4B PPP2R1A KDM5C CASC3 CSTF3 RPS16 HSP90AA1 TP53 ILF3 RPL37 YARS1 STUB1 RPL15 RPL6 CUL1 RPL35 CANX XAB2 RPL7A RPS2 RAD23A RPL10A PFDN2 RNPS1 TUBB ACTG1 HK1
